Paper: PMC5449364
Source: Rummagene, which extracts columns of genes from supplementary tables. Genes are given as human symbols even where the study used another organism, and not in the table's order.

Column: 12284_2017_164_MOESM3_ESM.xlsx-Sheet1-Unnamed_3
Caption: subvarieties, it was observed that the japonica sequence coding for the N-terminal region of OsEULS**3**  SNPs in O. sativa EUL exons. (XLSX 10 kb)
Genes (7): AGT, ATM, GGCT, GGT1, GLS, SERPINA1, UGT8
